Paper: PMC11848400
Gene lists read by software from the paper's tables and supplementary files (Rummagene). Names were converted to human gene symbols, whatever the organism studied; row order is not kept.

Column: pnas.2418693122.sapp.pdf-173-Unnamed_8
Genes (5): CTCF DMC1 RAD21L1 REC8 SPO11
